Paper: PMC13646259
Gene lists read by software from the paper's tables and supplementary files (Rummagene). Names were converted to human gene symbols, whatever the organism studied; row order is not kept.

Column: 41398_2026_4280_MOESM2_ESM.xlsx-Table_S2_Xpred-Unnamed_1
Genes (317): ABCA7, ABCB9, ABHD16A, ABT1, ACTN3, ACTR5, ADD3, ADGRB1, AGER, AGPAT1, AIF1, AKT3, AMBRA1, ANKRD44, ANKRD63, AP3B2, APOC1, APOC2, APOC4, APOE, APOM, ARFGAP3, ARL3, ARL6IP4, ARMC7, ARTN, AS3MT, ASPHD1, ASTL, ATF6B, ATG13, BAG5, BAG6, BATF2, BCAM, BCL3, BEST1, BIN1, BLOC1S3, BLTP1, BRD2, BTN1A1, BTN2A2, BTN3A1, BTN3A2, BTN3A3, BUB1B, C1QTNF4, C2, C4A, C4B, C6orf136, C6orf15, CBLC, CCDC39, CCHCR1, CD2AP, CDK2AP1, CEACAM16, CEACAM19, CHRM4, CHRNA2, CHRNA5, CKAP5, CKB, CLIC1, CLP1, CLPTM1, CLU, CNN2, CNNM2, CNNM4, COA8, CPEB1, CR1, CR2, CTNNA1, CTSF, CUL3, CYP17A1, CYP21A2, CYP2D6, DCLK3, DCP1A, DDHD2, DGKZ, DPH2, DRD2, DXO, EGFL8, EHMT2, EP300, ESRP2, EXOC3L2, FADS1, FADS2, FAM180B, FCGRT, FGFR1, FLOT1, FURIN, FXR1, GIPC2, GLYCTK, GNL3, GPANK1, GSDME, GTF2H4, H2AC14, H2AC6, H2BC12, H2BC15, H2BC17, H3C8, H4C8, H4C9, HAPLN4, HARBI1, HIRIP3, HLA-A, HLA-C, HLA-DMA, HLA-DMB, HLA-DOA, HLA-DQA1, HLA-DQB1, HLA-DQB2, HLA-DRA, HLA-DRB1, HLA-F, HLA-G, HMGN4, HSD17B8, HTR6, IER3, IGSF9B, IMMP2L, INO80E, IREB2, IRF3, ITIH1, ITIH3, ITIH4, JAM3, JPT1, KBTBD4, KCNB1, KCNG2, KCTD13, KLC1, KLC2, KMT5A, L3MBTL2, LETM2, LPCAT4, LRFN4, LRFN5, LSM6, LTA, LY6G5B, LY6G6C, MADD, MDK, MED19, MED8, MICB, MOG, MPHOSPH9, MPIG6B, MRPS33, MS4A2, MS4A4A, MS4A4E, MS4A6A, MS4A6E, MSH5, MSRA, MST1R, MTCH2, MUC21, MUC22, MUSTN1, MYBPC3, NAGA, NAT8, NDUFA13, NDUFS3, NECTIN2, NEK4, NELFE, NEU1, NGEF, NKAPL, NKPD1, NMB, NOSIP, NOTCH4, NRM, NT5C, NT5C2, NT5DC2, NUP160, NYAP1, OGFOD2, OSBPL2, PACS1, PACSIN3, PAK6, PBRM1, PBX2, PC, PCCB, PGBD1, PICALM, PITPNM2, PLEKHO1, PLPP5, POLR1H, POU5F1, PPM1M, PPP1R13B, PPP1R16B, PPP1R18, PPP4C, PPT2, PRKD3, PRR12, PRRG2, PRRT1, PRSS16, PSMA4, PSMB9, PSMC3, PSORS1C1, PSORS1C2, PTPRF, PVR, RAPSN, RBM26, RERE, RIN1, RIPPLY2, RNF5, SAPCD1, SBNO1, SCAF1, SETD6, SF3B1, SFTA2, SLC17A1, SLC39A13, SLC44A4, SLC68A1, SMDT1, SNAP91, SNORC, SNU13, SNX19, SP4, SPATS2L, SPI1, SPMIP3, ST3GAL3, STAG1, STAT6, STIMATE, STK4, SUMO2, SYT12, TAOK2, TAP1, TAX1BP1, TCF19, TCF20, TCTN1, TLCD3B, TMEM127, TMEM219, TMEM258, TMX2, TNFRSF13C, TNXB, TOMM40, TRANK1, TRAPPC6A, TRIM27, TRIM31, TRIM38, TSNARE1, TWF2, UQCC5, VARS1, VARS2, VRK2, VSIG2, VWA7, WDR73, XPNPEP1, XRCC3, XRN2, YIF1A, YJEFN3, ZBTB12, ZFP57, ZKSCAN3, ZKSCAN4, ZKSCAN8, ZNF165, ZNF296, ZNF592, ZSCAN12, ZSCAN16, ZSCAN2, ZSCAN23, ZSCAN26, ZSCAN31, ZSCAN9

Column: 41398_2026_4280_MOESM2_ESM.xlsx-Table_S4_Compare-Table_S4_Concordant_and_unique_gene-tissue_associations_from_SMulTiXcan_and_S-PrediXcan_in_psychiatric_disorders
Genes (47): ABCA7, APOC1, APOC2, APOC4, APOE, BCAM, BCL3, BIN1, BLOC1S3, C1QTNF4, CBLC, CD2AP, CEACAM16, CEACAM19, CELF1, CLASRP, CLPTM1, CLU, CNN2, CR1, CR2, EXOC3L2, FAM180B, KBTBD4, MADD, MS4A2, MS4A4A, MS4A4E, MS4A6A, MS4A6E, MTCH2, MYBPC3, NDUFS3, NECTIN2, NKPD1, NUP160, NYAP1, PICALM, PPP1R37, PSMC3, PVR, RAPSN, SLC39A13, SPI1, TOMM40, TRAPPC6A, ZNF296

Column: 41398_2026_4280_MOESM2_ESM.xlsx-Table_S4_Compare-Unnamed_8
Genes (10): ARTN, CAMKV, CCDC24, DPH2, LSM6, MED8, MST1R, PTPRF, ST3GAL3, XRN2

Column: 41398_2026_4280_MOESM2_ESM.xlsx-Table_S4_Compare-Unnamed_16
Genes (33): ADTRP, AKR1A1, AKR1C2, ARSD, ATG10, ATXN1, BLK, C17orf58, CLDN23, FLACC1, GABBR1, GALNT10, KCNK6, KIZ, MMP12, NUDT21, OGFOD1, OR2H2, PINX1, PLEKHM1, PPP2R2D, PSD, PTGDR, RIPK1, RP1L1, SERPINB6, SH3BP2, SOX7, WNT3, XRN2, XYLT2, ZNF383, ZNF585B

Column: 41398_2026_4280_MOESM2_ESM.xlsx-Table_S4_Compare-Unnamed_24
Genes (77): ACHE, ACTN3, ADD3, ARFGAP3, ARMC7, ASTL, BEST1, BLTP1, BTN1A1, BTN2A2, BTN3A2, CNNM4, CTSF, DCLK3, FADS1, FADS2, GIPC2, GLYCTK, GNL3, GSDME, H2AC14, H2BC12, HIRIP3, HMGN4, HTR6, INO80E, ITIH1, ITIH3, ITIH4, JPT1, KCNB1, KCNS1, KLC2, LRFN4, MRPS33, MSRA, MUSTN1, NEK4, NMB, NT5C, NT5DC2, OSBPL2, PACS1, PBRM1, PC, PGBD1, PRSS16, RBM26, RGS12, RIN1, SF3B1, SP4, STARD7, STIMATE, STK4, SUMO2, SYT12, TANK, TAX1BP1, TLCD4, TMEM127, TMEM258, TRANK1, TRIM27, TRIM31, TRIM38, UFSP1, UQCC5, VARS2, VRK2, WDR73, XPNPEP1, YIF1A, ZNF592, ZSCAN12, ZSCAN2, ZSCAN26

Column: 41398_2026_4280_MOESM2_ESM.xlsx-Table_S4_Compare-Unnamed_32
Genes (45): AIF1, APOM, BTN1A1, BTN3A2, CAPN8, CCDC83, CCHCR1, CFAP57, CKB, DUSP6, EBNA1BP2, FLOT1, FREM1, H2AC14, HLA-G, HMGN4, IER3, LRFN5, LY6G6C, MICB, MSH5, MTHFD1, NEGR1, NRM, PCM1, PGBD1, POU5F1, PPAT, PPP1R18, PRSS16, PTPN1, RAB27B, RAB6A, RBAK, SSBP4, TEC, TLN2, TRIM27, TRMT61A, TUBB, VARS2, ZKSCAN4, ZSCAN12, ZSCAN16, ZSCAN26

Column: 41398_2026_4280_MOESM2_ESM.xlsx-Table_S5_Coloc-Unnamed_13
Genes (7): APOE, CEACAM19, HLA-DQA1, HLA-DQB1, HLA-DRA, HLA-DRB1, TOMM40

Column: 41398_2026_4280_MOESM2_ESM.xlsx-Table_S10_MSEA_DEG-Table_S10_Differential_expression_of_module_hub_genes_across_six_psychiatric_and_neurodevelopmental_disorders
Genes (28): ABCA8, ABCB9, ABHD17C, ACP2, ACTR10, ADARB1, AGER, ANO3, AP1B1, ARFGAP3, ARHGEF17, ARSD, BECN1, CHRNG, CSK, DLG4, FBXO6, GALNT13, ITGAL, ITGAM, IVD, PAFAH1B1, PIN1, PLCG2, PYCR2, SLC37A4, SOS2, SPI1

Column: 41398_2026_4280_MOESM2_ESM.xlsx-Table_S10_MSEA_DEG-Unnamed_10
Genes (26): ABCC10, ACHE, BLMH, CACNA1E, CNOT1, DNAJA3, FARS2, GRIK5, HDAC4, IGSF9B, KLC2, LEMD2, LSM1, MAML3, MRTFA, MSH6, PPP2R2A, PPP3R1, PTDSS1, RGS12, RNPS1, SLC25A28, TNF, TWF2, ZNF197, ZNF566

Column: 41398_2026_4280_MOESM2_ESM.xlsx-Table_S13_MR_senstive-Unnamed_1
Genes (447): AASDH, ABCC5, ABHD17C, ACP2, ACTR10, ADAM10, ADARB1, ADCY9, ADORA2B, AGER, AGPAT5, AHCTF1, AIMP2, AKT1, AKT3, ALCAM, ALDH3B1, ALMS1, ALPK1, AMT, ANK1, AP2S1, AP3B2, AP3M1, APBB1IP, APH1B, APP, AQP10, ARF3, ARHGAP19, ARHGEF17, ARRB1, ARSA, ARSB, ATP1B1, ATP2B4, ATP6V0D1, B3GALT6, B3GAT1, B4GALT3, BECN1, BIN1, BIN2, BLMH, BMP1, BTN2A2, BTN3A1, BTN3A2, BTN3A3, BTNL8, BTNL9, BUD31, CACNA1E, CACNA1I, CAMK1D, CAMKK2, CARD9, CATSPER1, CBX4, CCM2, CCND2, CCT4, CD209, CD33, CD4, CD40, CD47, CD74, CD96, CDC25B, CDC7, CDKN1C, CDS2, CERK, CFL2, CHST15, CHST2, CHSY1, CIITA, CMIP, COL11A2, CR1, CREB1, CRELD2, CRTAP, CRYL1, CSK, CTBP1, CTNNA1, CTNND1, CTSF, CTSL, CTSS, CYP1B1, CYP27A1, D2HGDH, DAGLA, DAGLB, DCPS, DCTN5, DCXR, DDT, DECR2, DGAT2, DGCR8, DLG5, DOK4, DPP4, DUSP6, DYNC1LI1, EEPD1, ELL, ELOVL4, ENDOG, ENTPD6, EPB41L3, EPHA4, EPSTI1, ERCC3, ETFB, FADS2, FBXO6, FCER1G, FCGR2B, FCGRT, FCN1, FES, FGFRL1, FLOT1, FLOT2, FN1, FURIN, FZD2, G3BP2, GABBR1, GALNT6, GATAD2A, GBA2, GBP1, GBP3, GCAT, GFRA2, GLB1, GLG1, GLIPR1, GLO1, GLUL, GLYCTK, GNAZ, GNB5, GNG7, GNS, GORASP1, GP1BA, GPD2, GPR68, GRHPR, GRIK4, GTF2F2, GTF2H1, H6PD, HAGH, HDAC4, HERC5, HIBADH, HLCS, HMBS, HPS1, HSD17B12, HYAL3, IFI35, IGF1R, IGSF9B, IKZF3, IMMP2L, INPP5B, INSIG2, IP6K1, IP6K2, IREB2, IRF4, ISG15, ITGA2, ITGA2B, ITGAL, ITGAM, ITGB2, ITGB3, ITPR2, ITPR3, IVD, JAZF1, JMJD1C, JUN, KANK1, KDELR2, KHK, KIF16B, KLC3, KLHL21, KLHL9, KRAS, LAMB2, LAMC1, LAPTM5, LBH, LCMT1, LDHD, LEMD2, LGALSL, LILRB1, LIN7A, LPAR2, LPCAT1, LPCAT4, LPIN2, LRP1, LRRFIP1, LSM6, LTA, LTA4H, LTBP2, LTF, M6PR, MAD1L1, MAD2L2, MAN1C1, MAN2C1, MANBA, MAP2K5, MAP3K11, MAP3K2, MAPK1, MAPK14, MAPK3, MARK2, MARK3, MARK4, MAU2, ME3, MED16, MED19, MEFV, MEGF6, MGAT4B, MGLL, MICA, MMD, MRPL48, MS4A2, MSH3, MSH6, MT1F, MT1X, MT2A, MTHFS, MTMR3, MTRR, MX2, MYBPC3, MYL5, MYL9, NAGPA, NCALD, NCOR2, NDRG1, NDUFA10, NDUFA12, NEGR1, NFIX, NLRP1, NLRX1, NOXA1, NPEPPS, NRCAM, NRG1, NUDT1, NUMB, NUP107, NUP43, NUP62, NUP85, OAS1, OAS3, OPRL1, OVGP1, PACSIN2, PAFAH1B1, PANX1, PAPSS1, PARP14, PCCB, PCM1, PCSK7, PDCD1LG2, PDE4B, PDIA6, PDS5B, PDXK, PEX6, PHF21A, PHLPP1, PICALM, PIGQ, PIK3C2B, PIK3CB, PJA2, PLCG1, PLCG2, PLCL2, PLEKHA1, PLEKHO2, PMS2, POLB, POLD3, POLR1E, PPCDC, PPP1CB, PPP2R5B, PPP3CA, PPP3R1, PREX1, PRICKLE1, PRKAB2, PRKAR1B, PRKCD, PSMB10, PSMB5, PSMB9, PSME4, PSRC1, PTDSS1, PTDSS2, PTK2, PTK2B, PTPRF, PTPRM, PTPRN, PTPRN2, PYCR2, RAB11A, RAB40C, RALB, RAP1GAP, RAPGEF2, RASGRP3, RASSF1, RBCK1, RBL2, RGMB, RGS9, RIN1, RNASE3, RNASEH2C, RNF8, RNFT2, RPA1, RPS6KA4, RPS6KA5, RSRC1, RUFY1, RXRA, SDC4, SEMA4D, SERPINB6, SESN1, SETD4, SEZ6L, SF3A1, SF3A3, SH3GLB1, SKAP2, SLC39A3, SLC5A6, SLC7A1, SLC8A1, SLC9A9, SMAP1, SMG5, SNAPC5, SNCA, SPAG9, SPI1, SPINT1, SRC, SRD5A1, SSH2, SSH3, ST3GAL3, ST3GAL4, ST6GALNAC3, ST6GALNAC4, STAM2, STAT6, STX8, SUCLA2, SUN1, SUN2, SUOX, SYNE2, TAF1C, TAP2, TCF4, TEF, THBS3, THRA, TIMM10, TLE4, TNF, TNFSF13, TOMM40L, TRAM1, TRIM24, TRIM27, TUBGCP4, TXK, TXNRD1, UBASH3B, UBE2L3, UBE2L6, UBE3C, UBR2, UCKL1, UROS, VAMP3, VAPA, VARS2, VASP, VAV3, VPS33B, VWA7, WRN, XRCC3, YWHAB, YWHAH, YWHAQ, ZFP30, ZKSCAN4, ZNF101, ZNF135, ZNF197, ZNF212, ZNF23, ZNF25, ZNF493, ZNF589, ZNF668

Column: 41398_2026_4280_MOESM2_ESM.xlsx-Table_S14_eQTL_MR-Unnamed_3; 41398_2026_4280_MOESM2_ESM.xlsx-Table_S14_eQTL_MR-Unnamed_18
Genes (75): ABCC5, AGER, APBB1IP, ARRB1, ARSA, B3GAT1, BLMH, BTN2A2, BTN3A2, CACNA1I, CAMK1D, CCM2, CCND2, CD40, CIITA, CSK, DAGLA, DCTN5, DECR2, FCER1G, FLOT1, GATAD2A, GCAT, GLIPR1, GLYCTK, GNS, GPR68, HAGH, HPS1, IGSF9B, IP6K1, ITGAL, IVD, LEMD2, MAD1L1, MANBA, MAPK3, MARK2, MARK3, MAU2, MED19, MS4A2, MT1F, MYBPC3, NAGPA, NCALD, NEGR1, NLRX1, NUP43, OAS1, PCCB, PICALM, PLCG2, PPP3CA, PTK2B, RBCK1, RBL2, RNASE3, SEMA4D, SRC, ST3GAL3, SYNE2, TAP2, TCF4, THBS3, TOMM40L, TRIM24, TRIM27, UBE2L3, VAMP3, VARS2, VWA7, XRCC3, ZNF212, ZNF668

Column: 41398_2026_4280_MOESM2_ESM.xlsx-Table_S14_eQTL_MR-Unnamed_27
Genes (71): ABCC5, AGER, APBB1IP, ARRB1, ARSA, B3GAT1, BLMH, BTN2A2, BTN3A2, CACNA1I, CAMK1D, CCM2, CCND2, CD40, CIITA, CSK, DAGLA, DCTN5, FCER1G, FLOT1, GATAD2A, GCAT, GLIPR1, GNS, GPR68, HAGH, HPS1, IGSF9B, IP6K1, ITGAL, IVD, LEMD2, MAD1L1, MANBA, MAPK3, MARK2, MARK3, MAU2, MED19, MS4A2, MT1F, MYBPC3, NAGPA, NCALD, NEGR1, NLRX1, NUP43, OAS1, PCCB, PICALM, PLCG2, PPP3CA, PTK2B, RBCK1, RBL2, RNASE3, SEMA4D, SRC, ST3GAL3, SYNE2, THBS3, TOMM40L, TRIM24, TRIM27, UBE2L3, VAMP3, VARS2, VWA7, XRCC3, ZNF212, ZNF668

Column: 41398_2026_4280_MOESM2_ESM.xlsx-Table_S20_SNP-GENE-Unnamed_21
Genes (447): AADAT, ABCA1, ACADM, ACOT4, ADAR, ADARB1, ADTRP, AFG2B, AGER, AGR2, AKAP7, AKT3, ALDH3B2, ALMS1, AMIGO1, ANGPTL3, ANKRD13B, AP1AR, AP3B2, APBB1IP, APOB, APP, ARAP3, ARHGEF3, ARSA, ASPM, ASTN2, ATE1, ATP13A1, ATP13A5, ATP2C2, ATXN2, BAHD1, BANP, BBOX1, BCL2, BCL7C, BLMH, BNIP3L, BRME1, BRWD1, BTN2A2, C2CD2, C8A, C8orf34, CABLES1, CACNA1I, CACNB2, CADPS, CADPS2, CALB2, CAMK1D, CAMK2A, CAPN12, CARMIL1, CASP6, CCDC88A, CCDC88C, CCNI, CD28, CD40, CD48, CDC123, CDH19, CEP120, CERS4, CFAP298, CHORDC1, CHRD, CHST2, CLDN7, CLINT1, CLPTM1, CNKSR3, CNOT6, CNTN4, COA8, COG7, COL25A1, COX4I1, CPD, CPNE4, CPS1, CSK, CSNK1D, CSTPP1, CTNND2, CUBN, CUX1, DAGLA, DARS1, DCBLD1, DCC, DCTN5, DEXI, DGAT2, DHX30, DHX32, DHX35, DHX9, DIS3L2, DISP2, DLG1, DNAI7, DNAJA3, DNAJC7, DNER, DNMBP, EDEM2, EFHC1, EGR2, EGR4, EIF3A, EIF3D, EIF3L, ELF2, ELMO1, ELOVL2, ENOX1, ERF, ERLIN1, ESR2, ESRRB, EVA1C, EXOC2, EXPH5, FADS2, FADS3, FAM178B, FANCA, FGD4, FLOT1, FNBP1, FOLH1, FOXA1, FOXO3, FOXP1, FREM2, FXYD6, GABRA5, GABRG1, GABRG2, GALNT2, GALNT9, GATAD2A, GCKR, GCNT2, GIT1, GLB1L3, GLIPR1L1, GNA12, GNG12, GNS, GOT2, GPC5, GRB2, GRIN2A, GRIP2, GSTO1, GTF2H1, HCN3, HENMT1, HHAT, HIBCH, HLA-C, HNRNPU, HOMER1, HUNK, HYDIN, IDNK, IGFBP7, IGFLR1, IGSF9B, IHO1, IKZF1, IL31, IL36R, IMMP2L, INPP5B, ITPA, JAKMIP3, JMJD1C, KALRN, KANK1, KANK2, KATNA1, KCNG1, KCNJ3, KDM4A, KIF16B, KLC1, KLF12, KLHL35, KLKB1, KNDC1, KNSTRN, KPNA2, KRTAP4-6, KYAT1, LAMA2, LARP4B, LDB2, LDHAL6B, LDHB, LDLR, LDLRAD3, LHFPL3, LIMCH1, LMNA, LRFN4, LRIT2, LRP6, LRP8, LRRC74A, LUC7L3, MAD1L1, MAGI3, MAP6, MARK1, MASP1, MAU2, MCF2L, MED23, MEGF11, MEPE, METTL9, MFSD2A, MGAT4C, MICA, MKLN1, MLN, MROH8, MS4A2, MSH4, MSI1, MT1F, NAV3, NBAS, NCALD, NCAM2, NCOA5, NCOR2, NDUFA13, NEGR1, NFASC, NFIX, NFKB1, NME8, NOLC1, NOTCH4, NR1I3, NR3C2, NTRK3, NUP160, OAS2, OASL, OR5H15, OR8S1, P2RX4, PARD3, PARD3B, PARL, PAX5, PBX4, PCCB, PCLO, PCP4L1, PDE11A, PDE1C, PDE9A, PEPD, PER3, PEX26, PGBD1, PGBD2, PHACTR4, PHLDA2, PHTF1, PICALM, PIN1, PITPNM3, PKD1L2, PLEKHA4, PLEKHH1, PPM1G, PPP1R13B, PPP1R14C, PPP2R3A, PRKAR2A, PRKCE, PRKCI, PRKCZ, PRKG1, PRMT7, PROK2, PRPF31, PRSS12, PSEN1, PTK2B, PTK7, PTPRO, RAB11FIP3, RAB27B, RAB3IL1, RAD54L2, RAET1E, RANBP3L, RASGEF1C, RASGRF1, RBFOX1, RBMS2, RBMS3, RD3, REV1, RFXANK, RGS2, RHOBTB1, RILPL2, RNF150, RRN3, RUFY1, RWDD3, S100A7, SAFB2, SAXO2, SCAPER, SCARA3, SCEL, SCN3A, SCUBE1, SDK1, SEMA4D, SERPINA1, SESN1, SETBP1, SEZ6L, SF3B5, SGCZ, SGPP1, SIK3, SLC10A2, SLC10A7, SLC16A14, SLC17A2, SLC17A3, SLC22A1, SLC22A24, SLC22A25, SLC24A4, SLC26A7, SLC27A2, SLC35G3, SLC39A8, SLC43A1, SLC43A2, SLC44A5, SLC5A9, SLC6A20, SLC6A6, SLC8A1, SLC9B1, SMARCA2, SMARCA4, SMG6, SORCS2, SORCS3, SPIDR, SPMIP3, SPOCK1, SPPL3, SPRY2, SRSF6, ST6GALNAC3, STAC, STAG1, STIMATE, STK32A, STYXL1, SUFU, SUGCT, SUGP1, SULT1A1, SUSD1, SYNGR3, SYPL2, SYT9, TAP2, TBC1D20, TBC1D8, TCERG1L, TCIM, TELO2, THOC1, TIAM1, TIMP4, TLE4, TMEM116, TMEM132B, TMEM132D, TMEM17, TMEM170B, TMEM209, TMEM219, TMEM38B, TMIGD1, TMPRSS6, TNIK, TNKS, TNPO3, TNRC18, TNRC6C, TPSD1, TRHDE, TRIM27, TRIM38, TRIM49C, TRPM7, TTYH3, TUBGCP6, UBTD2, UBXN10, UBXN2B, UNC119B, UNC5D, URI1, USP24, USP32, UST, VEGFA, VPS41, VWA7, WDR72, WLS, WWOX, XDH, YPEL4, ZBTB38, ZEB2, ZFHX3, ZFP64, ZKSCAN1, ZKSCAN3, ZKSCAN5, ZMAT2, ZNF493, ZNF623, ZNF841

Column: 41398_2026_4280_MOESM2_ESM.xlsx-Table_S22_Top_SNP_Target-Unnamed_5
Genes (23): AADAT, ALDH3B2, APP, CACNA1I, CD40, COX4I1, CPS1, CUBN, DGAT2, FADS2, GABRG1, GRIN2A, HIBCH, INPP5B, KLKB1, LDHAL6B, NR1I3, NR3C2, PCCB, PTK2B, S100A7, SULT1A1, XDH

Column: 41398_2026_4280_MOESM2_ESM.xlsx-Table_S22_Top_SNP_Target-Unnamed_25
Genes (11): ABCC5, CACNA1I, CCND2, CD40, CUBN, FADS2, IVD, MAPK3, OAS1, PCCB, PTK2B

Column: 41398_2026_4280_MOESM2_ESM.xlsx-Table_S23_TCM_link-Unnamed_5
Genes (12): ABCC5, CACNA1I, CCND2, CD40, CUBN, DAGLA, FADS2, IVD, MAPK3, OAS1, PCCB, PTK2B

Column: 41398_2026_4280_MOESM2_ESM.xlsx-Table_S27_DEG_vs_MR_genes-Unnamed_21
Genes (405): ABCA1, ACAD8, ACADM, ACADVL, ACLY, ACOT2, ACY3, ADAR, ADARB1, ADNP, ADO, AKT3, ALMS1, ALS2CL, AMZ1, ANGEL1, ANKRD40, AP1AR, APOA2, APOC2, APOE, APP, ARAP3, ARG1, ARHGEF3, ARMC2, ARNT2, ARRB1, ARSA, ASPM, ATE1, ATP13A1, ATP5MF, ATXN2, ATXN7L2, B4GALT3, BAG5, BAHD1, BCAT2, BCCIP, BCL7C, BLMH, BNIP3L, BPTF, BRWD1, CADPS, CALR, CAMK1D, CAMTA1, CCDC88A, CCDC88C, CCNI, CD14, CD28, CD40, CD48, CDC123, CEP120, CHKB, CHORDC1, CISD2, CKB, CLCN7, CLMB, CLPTM1, CNKSR3, CNNM4, CNOT6, CNP, COG4, COX20, COX4I1, COX6B1, CPD, CSK, CTDNEP1, CTSH, CUEDC2, CUL7, CYP1A2, CYP4V2, DAGLA, DCTN5, DDRGK1, DDX51, DECR2, DEXI, DGAT2, DHX30, DHX32, DHX35, DHX9, DLG1, DMAP1, DNAJA3, DNAJC7, DNMBP, DOCK7, DPM1, EDRF1, EEF1D, EGR2, EIF2B4, EIF3A, EIF3D, EIF3L, EIF5B, ELMO1, ENDOG, ERI3, ERLIN1, ETFA, EXOC2, FADS1, FAM131A, FANCA, FBXL15, FBXO36, FCER1G, FEN1, FGD4, FKBPL, FNBP1, FOXO3, FOXRED2, GABARAP, GADD45GIP1, GALNT2, GATAD2A, GBA1, GCAT, GCNT2, GFER, GHITM, GIT1, GNA12, GNS, GOT2, GPSM3, GRINA, GSDMD, GSK3A, GSTO1, GTF2H1, GTF3C2, H1-0, HARS1, HIBCH, HIC2, HNRNPU, HOMER1, HPS5, HSD17B14, IDNK, IFT172, IGF2R, IKZF1, IL1R1, INPP5B, INPP5K, IRF5, ITIH1, IVD, JMJD1C, JMJD6, KANK2, KATNA1, KCTD13, KDM4A, KIF16B, KLC1, KLC4, KLHDC10, KMT2B, KPNA2, LAMTOR2, LARP4B, LDLR, LEMD2, LMNA, LRP11, LRP6, LRP8, LZTS3, MAD1L1, MAGI3, MAGOH, MAPKAPK5, MARK3, MCF2L, MCM6, MED23, MEF2C, METTL23, MEX3A, MFAP3L, MFSD11, MICAL3, MIPOL1, MLEC, MLXIP, MMP9, MPST, MRPL2, MRPL28, MRPS7, MSI1, MSL2, MSRB1, MTF1, MTX1, MYO1E, MYO1G, NADK2, NAGPA, NBAS, NCAPD3, NCOA5, NCOR2, NDUFA13, NDUFA2, NDUFA3, NDUFAB1, NDUFB10, NDUFS2, NDUFV1, NEK4, NFATC3, NFIX, NFKB1, NLE1, NME4, NOL6, NR2C2AP, NTAN1, NUDT5, NUDT8, NUP160, NUP85, OAS1, OAS2, OAS3, OASL, P2RX4, P2RX7, PALB2, PARL, PBX4, PC, PCBD2, PDXDC1, PEPD, PER3, PHACTR4, PHF23, PIN1, PITPNA, PLCB2, PLEC, PLEKHA4, PLEKHH1, POLR2B, POR, PPIL4, PPM1G, PPOX, PPP1R13B, PPP2R3A, PPRC1, PRADC1, PRDM15, PRKAR2A, PRKCE, PRKCI, PRMT7, PRPF31, PRSS50, PSEN1, PSMA5, PSMG1, PTK2B, PTPRF, RAB11FIP3, RAB3IL1, RABGGTB, RAD23A, RAD54L2, RBCK1, RBL1, RCE1, REV1, RGS2, RILPL2, RNF150, RNF40, RNF5, RPF2, RPL31, RPL3L, RPS2, RPS3, RRN3, RRP36, RUFY1, SACM1L, SBNO1, SCAMP3, SEC61A2, SEMA4C, SESN2, SEZ6L2, SF3B3, SF3B5, SGPP1, SIK3, SLC16A3, SLC25A42, SLC38A7, SLC43A3, SLC6A4, SLC6A6, SLC7A5, SLC7A6, SLC7A6OS, SMARCA4, SMARCC1, SNRPD3, SNX17, SPC24, SPIDR, SPRYD4, SRSF2, SRSF6, STAG1, SUGP1, SYCP2L, SYNE2, TAOK1, TARM1, TBC1D20, TBL3, TCF20, TFRC, THBS3, THYN1, TIGD5, TIMELESS, TMEM120A, TMEM161A, TMEM219, TMEM258, TMEM38B, TNKS, TNPO3, TNRC18, TNRC6C, TOMM40L, TP53I13, TRIB3, TRIM27, TRIM35, TRPM7, TSPAN13, TSR1, TSSK6, TST, TTYH3, TUBGCP6, TXN2, U2SURP, UBE2D3, UBE2L6, UBL5, UBTD2, UFC1, UNC119B, UNKL, USP14, USP20, USP21, USP24, USP32, USP50, VASH1, VASN, VEGFA, VPS9D1, VWA8, WDR55, WLS, YEATS2, YPEL4, ZBTB20, ZBTB38, ZEB2, ZFHX3, ZFYVE21, ZMAT2, ZNF276, ZNF513, ZNF526, ZNF672, ZNF692, ZSCAN26, ZSWIM4

Column: 41398_2026_4280_MOESM2_ESM.xlsx-Table_S28_Disease-share-Table_S28_Disorder-specific_gene-exposure_signatures_in_neuropsychiatric_disorders_Links_to_BV2_microglial_inflammatory_profiles
Genes (33): ALMS1, BCAT2, BLMH, CYP4V2, DNMBP, FKBPL, GATAD2A, GPSM3, HSD17B14, KCTD13, KLC1, LDLR, LRP8, MAGI3, MAGOH, MLEC, NDUFA13, PLEKHA4, PPP2R3A, PSMA5, RAB3IL1, RNF5, SACM1L, SEZ6L2, SMARCA4, SNRPD3, STAG1, TMEM219, TMEM38B, TSSK6, TTYH3, UNC119B, ZSCAN26

Column: 41398_2026_4280_MOESM2_ESM.xlsx-Table_S29_Disease-specific-Unnamed_1
Genes (350): ABCA1, ACAD8, ACADVL, ACLY, ACOT2, ACY3, ADAR, ADARB1, ADNP, ADO, AKT3, ALS2CL, AMZ1, ANGEL1, ANKRD40, AP1AR, APOA2, APOC2, APOE, APP, ARAP3, ARG1, ARMC2, ARNT2, ARRB1, ARSA, ASPM, ATE1, ATP13A1, ATXN2, ATXN7L2, B4GALT3, BAG5, BAHD1, BCCIP, BCL7C, BNIP3L, BPTF, BRWD1, CADPS, CALR, CAMK1D, CAMTA1, CCDC88A, CCDC88C, CCNI, CD14, CD28, CD40, CD48, CDC123, CEP120, CHKB, CHORDC1, CISD2, CKB, CLCN7, CLMB, CLPTM1, CNKSR3, CNNM4, CNOT6, CNP, COG4, COX20, COX4I1, COX6B1, CPD, CTDNEP1, CTSH, CUEDC2, CUL7, DCTN5, DDRGK1, DDX51, DECR2, DEXI, DGAT2, DHX30, DHX32, DHX35, DHX9, DLG1, DMAP1, DNAJA3, DNAJC7, DOCK7, DPM1, EDRF1, EEF1D, EGR2, EIF3A, EIF3D, EIF3L, EIF5B, ELMO1, ENDOG, ERI3, ERLIN1, ETFA, EXOC2, FAM131A, FANCA, FBXL15, FBXO36, FCER1G, FGD4, FNBP1, FOXO3, FOXRED2, GABARAP, GADD45GIP1, GALNT2, GBA1, GCAT, GCNT2, GFER, GHITM, GIT1, GNA12, GNS, GOT2, GRINA, GSDMD, GSK3A, GSTO1, H1-0, HARS1, HIBCH, HIC2, HNRNPU, HOMER1, IDNK, IGF2R, IKZF1, IL1R1, INPP5B, INPP5K, IRF5, ITIH1, IVD, JMJD1C, JMJD6, KANK2, KATNA1, KDM4A, KIF16B, KLC4, KLHDC10, KMT2B, KPNA2, LAMTOR2, LARP4B, LEMD2, LMNA, LRP11, LRP6, LZTS3, MAD1L1, MAPKAPK5, MARK3, MCF2L, MCM6, MED23, MEF2C, METTL23, MEX3A, MFAP3L, MFSD11, MICAL3, MIPOL1, MLXIP, MMP9, MPST, MRPL2, MRPL28, MRPS7, MSI1, MSL2, MSRB1, MTF1, MTX1, MYO1E, MYO1G, NADK2, NAGPA, NBAS, NCAPD3, NCOA5, NCOR2, NDUFA2, NDUFA3, NDUFAB1, NDUFB10, NDUFS2, NDUFV1, NEK4, NFATC3, NFIX, NFKB1, NLE1, NME4, NOL6, NR2C2AP, NUDT5, NUDT8, NUP160, NUP85, OAS1, OAS2, OAS3, P2RX4, P2RX7, PALB2, PARL, PBX4, PC, PCBD2, PEPD, PER3, PHACTR4, PHF23, PIN1, PITPNA, PLCB2, PLEC, PLEKHH1, POLR2B, POR, PPIL4, PPOX, PPP1R13B, PPRC1, PRADC1, PRDM15, PRKAR2A, PRKCE, PRKCI, PRMT7, PRPF31, PRSS50, PSEN1, PSMG1, PTK2B, PTPRF, RAB11FIP3, RABGGTB, RAD23A, RAD54L2, RBCK1, RBL1, RCE1, REV1, RGS2, RILPL2, RNF150, RNF40, RPF2, RPL31, RPL3L, RPS2, RPS3, RRP36, RUFY1, SBNO1, SCAMP3, SEC61A2, SEMA4C, SESN2, SF3B3, SF3B5, SIK3, SLC16A3, SLC25A42, SLC38A7, SLC43A3, SLC6A4, SLC6A6, SLC7A5, SLC7A6, SLC7A6OS, SMARCC1, SPC24, SPIDR, SPRYD4, SRSF2, SRSF6, SUGP1, SYCP2L, SYNE2, TAOK1, TARM1, TBC1D20, TBL3, TCF20, TFRC, THBS3, THYN1, TIGD5, TIMELESS, TMEM120A, TMEM161A, TNKS, TNPO3, TNRC18, TNRC6C, TOMM40L, TP53I13, TRIB3, TRIM27, TRIM35, TRPM7, TSPAN13, TSR1, TST, TUBGCP6, TXN2, U2SURP, UBE2D3, UBE2L6, UBL5, UBTD2, UFC1, UNKL, USP14, USP20, USP21, USP24, USP32, USP50, VASH1, VASN, VEGFA, VPS9D1, VWA8, WDR55, WLS, YEATS2, YPEL4, ZBTB20, ZBTB38, ZEB2, ZFHX3, ZFYVE21, ZMAT2, ZNF276, ZNF526, ZNF672, ZNF692, ZSWIM4
